Source: Rummagene, which extracts columns of genes from supplementary tables. Genes are given as human symbols even where the study used another organism, and not in the table's order.

Genes (20): STAT3, NFKB1, EP300, ESR1, PIK3R1, JUN, CTNNB1, TP53, HSP90AA1, IL6, MAPK3, PIK3CA, RELA, MAPK1, AKT1, HSP90AB1, PRKACA, EGFR, TNF, SRC
Column: JCMM-29-e70666.nxml-TABLE_2-Name

Paper: PMC12303846
